Paper: PMC12376498
Source: Rummagene, which extracts columns of genes from supplementary tables. Genes are given as human symbols even where the study used another organism, and not in the table's order.

Column: ADVS-12-e01011-s001.xlsx-renca-Upstream_Regulator
Genes (1534): STAT4 F13A1 FGF3 TNFRSF11B SPI1 ID3 SLC9A3 TFAP2C CD5L TLR2 GDNF MSTN STAT5B TGFBR3 BCL11B BPIFA1 MAPKAPK2 LILRB1 DDR2 TRAF2 CBL CCR3 KMT2D PON1 ACVR1 FREM1 FUS PLA2G6 BTG2 EGR1 MCAM NCOA3 RPSA PIAS3 CTTN MTOR ACSL6 CCR1 CARM1 CXCL3 IL17A RGS2 NLRP3 PRKAA2 NFYA ELF3 BTNL2 USP22 BTC SREBF2 TGFA ERG APAF1 ABCG1 AEBP1 NRG1 KNG1 COCH IRF4 AMBP MST1R DMP1 SAV1 ANXA6 MED1 PTPMT1 LGALS1 CPXM1 FOXO4 USF1 MMP7 NR4A2 PAK2 HOXA7 RUNX3 CYP1A1 COL18A1 MOG APEX1 DCAF13 PRMT1 BMP10 PTPN6 IRF2 CTNNB1 NFATC1 RELB BHLHE40 RGS10 LYN DYRK1A CSF1R YTHDC1 COL1A2 CTCFL SCARB1 ELN JUNB RHO IL27 PLAGL2 NAB2 TAF4B IRAK3 NIBAN2 IKBKG HMGB2 NPM1 TGFBR1 IGFBP7 CDR2 TCF3 GHRHR MYF6 MAP3K5 PRKCH PGR MICU1 ERBB2 IKBKE JAG1 C9 MAPK13 PDGFC DYNLL1 CDKN2A IL1R2 NET1 USP6 TP73 IL1R1 ADM EP300 AKT2 CDC73 CYP46A1 CTSA ACOX1 LATS2 UGT2B15 PTBP3 BMAL1 IFNG STAU1 LTB4R F7 TNF NR4A1 MKI67 MMP12 SLPI HNRNPA2B1 OPRM1 LRRC32 ING1 CYP1B1 PNN CCL5 GLIS2 TFE3 NLRC4 VLDLR SOX6 CLEC4E IGF2 FGFR2 NME1 SP1 CXCL6 ITGB2 TIMP3 VASP HTT PTHLH URI1 PRKG1 FECH ITIH1 TAT APOD RBFOX1 ACKR2 CHD1 PPARGC1A GATA2 PRKD1 TLR9 MRAS FLI1 ITGAV CYP2J2 AGER VIM MRTFB ZBTB16 CD44 KDM1A GCG BMI1 LTBP1 THRA DAXX ZNF217 VPS33B TRAF3 MTA3 MAP2K6 EIF4A3 COL6A1 CDKN1B SPDEF RHOB PTPRJ CAT KLK5 NFIA CSF3 FBXO32 PTGER2 MADD ITGA9 GJC1 NF2 HEXIM1 SLAMF9 ALOX5 MAP2K4 GHSR POR NEUROG1 MTF1 ACTN4 IL36A PPM1D MUCL1 SIM1 RHOA GADD45B ETV5 ITGB6 SART1 SMARCB1 EZH2 INS LDLR PTPN2 KRAS MAP3K8 BSG LUM PKM CST5 CREM CSF2 FGFR4 NPAS4 MTUS1 S100P DUSP5 DOCK2 APOC3 GATA5 ERBB4 CDKN1A GSK3B FOXO3 PPARA JUND NCR2 TRADD DHX9 PEBP1 ROCK1 MAP2K7 SOX2 GSTK1 IL11RA HNF1B RARA RNASEL SRC RBBP7 TNFAIP2 YBX1 NOSTRIN MMP1 MAPK6 PIK3R1 RAF1 IL36R CLTC PPIF CR1L KAT2B NBEAL2 PTGIS NRG2 ROR1 NSD3 CCNT1 CCDC88B TNIP1 WWC1 LEPR BRD2 LRRC26 SIGLEC1 ESRRG F2 MAPK3 PAK4 C5AR1 PIN1 MARCHF3 KIF3A CTSC CHD4 LCAT TUT1 EIF4G2 PDGFB FBXO2 MPL INSR SAA1 DYRK1B EDN1 ERBB3 FGF21 ECT2 NASP RB1CC1 ANXA1 IGF1 SETD2 NRIP1 SPTAN1 PRKAG3 BMX STAT1 RNF138 CDK5R1 B3GNT2 PSEN1 LGR4 ELAVL1 SIN3B IRF3 FAM3B JAK1 SLC2A1 NR1I2 CERS6 MNT CFH NFKB2 SAT1 HAS2 BNIP3L CTSG KRT8 CELF1 HDAC3 YAP1 AVP VGLL3 GNAI3 ANKRD42 CCN4 HIF3A NGF PDK1 EOMES NDP MDK FOSL2 C3AR1 KISS1 CTNNBIP1 CCL18 PLK1 PRNP PKD1 MVP ZEB2 HRAS IRF5 PTGS1 RECQL4 PRKCI U2AF2 MFGE8 IDH2 ATP6AP2 THY1 AZGP1 PDE4A CBLB STAT5A CETP HMOX1 RXRB PTGDR PARP9 ABCA1 MAPK1 GLIPR2 RGS1 TWIST2 ARHGAP5 PTPN1 POU2F2 RACGAP1 BCL2L11 GIPR RALBP1 WNT1 PLK2 VEGFA SQSTM1 EIF2AK3 FA2H PIP5K1A PPP1R15A FMR1 SLC39A8 SUV39H1 ENPP2 CCL11 NPPB MIA TAP1 SNCA VIPR1 LIPE CALR SCD TFAP4 NCOA1 COMMD1 ARRB2 ADM2 LLGL2 STIM1 MAP2K2 PLAC8 DES TNFAIP3 BAP1 GRN ACVRL1 PINK1 MYRF IL15 PLAUR CERS5 KAT7 LBP CBX5 H1-10 MYD88 TCF12 KDM3B INHBA IGF2BP2 YARS1 STK3 PKNOX1 RHOH AHR PRKCB MAP2K5 PGF HDAC2 TCOF1 RETNLB PCDH11Y SLC16A3 CXXC4 NUPR1 ANGPT2 GALNT3 VIP PIK3CA PDLIM1 OLR1 MOGAT1 RASGRF1 ACE ATN1 CCN5 PSME3 XDH GPS2 CEL RNF6 MAP2K3 SORT1 IL33 RPTOR PDPK1 PPP3CA AKT1 GJA1 TRPC4AP MFSD2A EIF5A TLR5 BMP6 APOA4 RXRA CCND1 SLC22A5 CLDN2 ZFPM1 CDK9 IDH1 NR1H4 SPP1 AOPEP SBDS SPZ1 ECM1 FLOT1 COL5A1 POU2AF1 NOS3 GNAQ C6 CELA2A EREG LECT2 TF CXCR4 NKX3-1 FEM1A SIRT3 WNT3A ACKR3 FN1 RUNX1 SEMA3E A2M RC3H1 LGALS8 ARHGEF2 CDH11 BRAF LDB1 RELA TFRC SFRP4 MAPK8 PIK3CB IRS1 DTX1 VCAN CCN3 LEF1 PPARG PMEPA1 L2HGDH DEF6 TAB1 ALDH3A2 IL37 HDAC1 HNF4A COL9A1 EFNA3 RPS6KA5 TFAM TGFB1I1 SOD1 WDTC1 NEDD4 APOL1 HIF1AN NEDD9 CHI3L1 SRPK2 IKBKB LGALS3 CBFA2T3 NR3C1 OSTM1 INHBB NFKBIA ADCYAP1 FLT4 ADIPOR1 TXNIP LCN2 TANK IRF2BP2 ARNT TFF2 CERS2 CX3CR1 GSR TREM2 PIK3CG PLCD1 PNPLA2 TSHZ3 UBE2I BCL3 CD40 FZD8 XIAP NR5A2 ESR1 DCN CSRP3 AGTR1 HBEGF CEBPB MAPK7 CYBA IGF1R PCYT1A POU2F1 GATA1 BCL6 FOSL1 PAX5 ACVR1C RGMB KLF5 EFEMP1 NFIC S100A7 TAF4 PDCD4 BRD7 ATP2A2 GDF15 LATS1 TRAF6 CHUK AR EBF1 NPR1 SH2B1 CMA1 RB1 MEF2D C7 ATG7 HNRNPD FGFR1 PLP1 SH3KBP1 CD163 IL7 AREG HNF1A SENP2 EPHB6 SMARCA4 GNB2 TRPV4 ASH2L HSPB1 B4GALT6 EPAS1 CXCL12 ANXA7 SCARB2 CYP4A11 MUC4 CD300C MET SRSF2 TXNRD1 HSF1 TNFSF11 NR1H3 NR2E1 GHRL EGFR CD36 LRPAP1 PLD2 CFB CISH RUNX2 SLC39A4 MECP2 MAGED1 ATP2B2 MBIP MAP3K1 COP1 HNRNPAB SMAD4 F2RL3 EFNA2 ZDHHC2 CLDN7 SPARC PSMB11 NUMB BCL2 BCL2L1 GADD45A DSCAM IRF8 BIRC5 DLX3 CEBPE RBM14 LRP6 NR0B2 STRN HDAC6 MXD1 P2RX4 IL2 PRDM1 PROM1 ETV4 GATA6 ILK ONECUT1 GPRC5A CUX1 VCAM1 USF2 S100A8 FOXP3 IQGAP2 KDM8 NFKB1 TNC CD28 HIPK2 GADD45GIP1 CAV1 FURIN IRF1 S100A12 BHLHE41 SYK CREB1 PRMT2 ARRB1 GNPAT IKBIP NLRC5 PLA2G2D DACH1 GPBAR1 TNFRSF8 RORA MMP2 NF1 PLCG1 TSC1 IL17B CCL22 TNK2 HAND2 ULK4 PAX3 FGFR3 TGFB1 PDE5A MBD3 TINCR KL FST CDH2 IKZF1 OPA1 MYBBP1A ID1 TNFRSF1B POSTN ADRA2B EIF4E MYT1 DRD2 JUN KLF1 IL1B IFNGR1 A4GALT ALOX12 CTSB TNFSF10 C1QTNF12 PTPRA IRAK4 MAPK12 SELP HSPA9 DDIT3 IL2RG ULBP1 NPC1 TP63 SATB1 FOXL2 SENP3 TNFRSF14 MLIP SCUBE3 ITGA11 MSR1 PRKCE PTGER4 GSK3A HIC1 PLAGL1 RNF31 BSCL2 WWTR1 IFT88 SPINT2 DMD THBD NR1H2 SLC25A13 ARNT2 VHL HOXC8 CYP7A1 RET CEBPA USP19 IL9 P2RX7 NCF1 BPIFB1 MAP3K14 JAK2 STK38 FKBP5 AK1 NFKBIE ETS1 AXL TLR4 KCNE3 NFAT5 ADRM1 APC DNAJB6 ATF4 MMP13 DEPTOR ST8SIA1 STS PKP2 RIPK2 SNW1 DDR1 ATF6B CLEC10A MZF1 APOA1 LAMA5 ZBTB20 MAS1 PPARD NKX2-1 ELK3 PDLIM2 ABCC9 DIO2 IL17F IL6R FHL2 MBD2 JMJD1C SERPINC1 MEX3A TP53 IL24 NODAL TBP JMY CD40LG HDAC7 ADGRF5 HGF TAL1 WT1 FOLR1 PTAFR ADA CD300LF TGM2 G0S2 DYSF CARD9 TET2 HDGF GNA14 DPP4 HMG20A SSRP1 NFKBIB SLC40A1 FGF13 IHH CYP2E1 GAS7 CIRBP EHF TIPE2 NPY ENG SST GNB5 ACTA2 ATP8A2 TNFSF14 BAG1 IL1RAP MYOG CNGB3 ING4 SMAD6 MUC1 EEF2K TAC1 C1QA PAX7 PTPN11 AHI1 SETDB1 MTA2 RAC1 VDR PLK3 IL21 MTA1 SPRY2 SELE CAMKK2 MAT2B PRKDC HADHA THBS1 FSHB FH TWIST1 IL5 CCN1 SERPINE2 MYC PDK4 TBX5 CTBP1 TAB2 ABCD2 HNRNPK RLIM SP100 CLCA2 RORC ZFYVE16 ID4 INHA LTBR MEOX2 HPGDS ANTXR2 PRKCD IL19 PRKACA IFRD1 CDH1 SIRT4 ESR2 ID2 KRT10 ZBTB33 MYOD1 TREM1 PAF1 MECOM BDNF ZMPSTE24 PIM1 NKX2-3 FZD9 EIF2S1 FASN MYB HTATIP2 ELANE ADORA3 CINP TLR7 TLR3 GNA15 UGCG FOXC1 LIF SLC12A6 PKNOX2 H1-2 PAX6 MARK2 ELMO1 MED13 HDAC5 ATF3 FOXA2 ST14 SIGIRR BMP7 C3 SP2 PRDM16 FGF2 PPARGC1B IL1A RETN TEAD4 QKI TNFSF15 PARP1 TP53BP2 KLF11 MYCN STING1 KIT NPY2R EZR PPID IGFBP5 SMAD7 PECAM1 CARD14 PILRA RBP4 GAB2 SMAD3 FGF1 SFTPD ZNF423 TPPP2 IL3 C5AR2 GPD1 BMP2 PPIG PLG BDKRB2 TSC2 MYOCD B4GALT1 NSUN6 RASSF7 ATIC HDC PRKAA1 IL22 ALOX15 TIMP1 ESRRA IFNB1 CCR5 MACROH2A1 TYROBP YY1 TRAF3IP2 FAS MBP IGFBP2 SND1 MAX SOX7 KCNJ10 PEMT TCF7L2 SETD7 MEF2C CXCL8 LRP1 DUSP1 HIF1A PLA2G4A S100A11 NFKBIZ IKZF2 LTF ELF4 PRMT7 IL36G SP3 NOX4 CITED2 CFTR CNR2 EFEMP2 PTK2 HPSE RNF11 CACNA1A PLK4 GPI LPIN1 CLPP SOAT1 XPA EFNA4 TLR8 DDB2 NLRP12 NR1I3 ARHGAP31 P2RY2 NPC2 CHRNA7 TGFB2 CASP1 MMP9 PTPRE VTN SDC1 MEN1 EFNA5 PRKAR1A EGF IL32 GFI1 MYOC ALB ITGA1 CAMP ASXL2 KLK3 LY6E APBA3 NRAS ERN1 S100A4 CLDN1 KDM3A TNFRSF1A SMURF2 PODXL DAB2IP PTBP1 CYB5R4 KITLG GNAI2 BCAR3 CTF1 OSCAR FOXA1 KLF3 SCAP ERF PLAT IL18 TERT SIRT1 USP7 GNB1 IFNA2 EGLN1 FLT1 TWSG1 ARG1 VCP PON2 PLCE1 IL6 JAG2 LMO2 PPRC1 SUPT16H NLRX1 RND3 CREB3 CORT PPP5C MEF2A EPO KDM4B GPER1 S100A9 PTEN FCGR2A ERO1A NFATC2 ORMDL3 AKAP12 FZD5 OLA1 TRA CDH13 TUG1 GATA4 ENTPD1 PAK1 ANGPTL3 UXT NOTCH3 LMNA SULF2 EIF2B1 MST1 TXLNG KLF6 HMGA1 RNF17 ITGA3 FGF19 TEAD3 THBS4 TCF4 ADORA2A EIF3I CLU KEAP1 TNFSF13B DKK1 IFNAR1 DBI FBXL5 KRT17 ADORA2B TNFSF12 WNT7A PRL KLF17 SERPINE1 PTX3 TXN ZAP70 CCL2 HIRA GAS2L3 SIRT6 BRD4 ZFP36 IL4 ITGB1 PTGES ICAM1 FGG PES1 SREBF1 SFRP1 CCR2 ZNF451 FBN1 COL4A3 MTBP FOS PLSCR1 LGALS3BP BDKRB1 ITGA4 KLF2 RASSF1 NOD2 KAT2A SIAH2 PML BACH2 C5 DDX17 INSIG1 CDK19 NTRK2 TAC4 PLAU NCOA2 UBA1 PTPN3 PPP2CA APP SELPLG WFS1 OGG1 BMP4 MED16 KLF8 MPZ LGMN SGPP2 IFNLR1 TCL1A PYHIN1 PLN CTH ARHGDIG IRS2 DIO3 MFN2 WNT5A MC3R SMAD2 CEBPD AATF GLI2 NOS2 RNASEH2A SCGB1A1 CX3CL1 STAP2 NOTCH1 PDE3B CSNK2A1 PROCR SIN3A KLF10 PHB1 CBLC XRCC5 GATM OGT FLCN AGT IL27RA MKNK1 LASP1 HOXA10 NR4A3 CNOT6 GLI1 IL12B MAPKAPK3 BGLAP CD14 PBX1 IL10RA TGFB3 HOXB13 STEAP3 HSD11B1 PRKCA UNC5B IL10 ST6GAL1 STAT3 MAPK14 ITGB8 GAPDH E2F5 NTF4 ETS2 NT5E SMARCA2 CIC OSM IGBP1 PPT1 F2RL1 GIP CD300LD OSMR BLACAT1 DGKZ MAPT SNAI1 THRB SNAI2 HTRA1 OGA MSI2 TFPI2 ASXL1 DNMT3B CCL19 FADD UCP2 NAMPT COLQ ACE2 FRMD6 ANPEP ATP6V0A2 CYP1A2 LIMA1 EGLN3 CPT1B TEAD2 LOXL2 SRF SERPINF1 SIAH1 FOXO1 PTH CYBB MLX PRMT5 HSPD1 NMU CELA1 ATM PTGS2 MRTFA IL17RA NCOR1 APOE F2R GPR84 NFIX LY6K HSPBP1 DNAJB4 IL12A MDM4 SKP2 SFTPA1 MCOLN2 ROCK2 CREBBP SMARCA5 NFIB PAPPA NCSTN PRDX1 SULT1E1 BRCA2 SOD2 PDZK1IP1 SOCS6 GATA3 ELK1 HOXA5 MAP2K1 FOXF1 MMP10 IFI16 MAP3K7 TREX1 HCAR1 UGT2B17 CUZD1 SFN CXCL2 NOX1 BANP KRT14 KLF4 SERPINH1 NQO2 NR3C2 DNMT3A RALA ENPP1 PELI2 BRCA1 SMARCC1 FKBP4 TET3 CRTAP PHF12 PDE4D ADAMTS18 ADAM19 SCIN MAPK9 NELFB SEMA7A CREB3L3 VEGFB NFE2L2 LEP ABCB4 SOX4 CSF1 POU5F1 PELP1 TGFBR2 TNFRSF18 CIP2A SP4 SMPD2 ING2 ADIPOQ ORAI1 GHR CYP27B1 RTKN GPX1 CRH STK40 TNFAIP6 CD38 IL13 CCN2 SOCS1 RAD51C MIF FSTL1 TFAP2A CXCL14 STK11 ATF2 TIFA NPPA PROC DCAF1 RECK ADAM12 ADAMTS12 NAE1 TEAD1 CTNNAL1 ITGA5 POLR2A F3 HMGB1 LAMA1 FOSB CYP2C9 TRPM2 LCOR REL STAT6 SPHK1 EIF2AK2 CXCR2 PDX1 SLC13A1 ZEB1 EHMT1 HSP90AA1 SAFB E2F3 HBB HDAC4 RGCC

Column: ADVS-12-e01011-s001.xlsx-A498-Upstream_Regulator
Genes (1524): NTRK1 ARF1 STAT5A BMP7 CBX3 WT1 CD24 SPTBN1 CDC27 ING1 BACH2 TAF4 BTK STAT3 BANP PBX2 GFI1 NOTCH2 TNFRSF11A BCL2L12 SETX NPAS3 ACTB VHL CCNT1 SYVN1 PCGF2 CTLA4 CCNA2 KRT17 FANCC SUMO2 IL7 DYRK1A URI1 SBDS LILRB1 ATP9A CLDN7 SUB1 TGFBR1 PIAS2 NME1 CHI3L1 ATP7B SMAD4 AR EIF2AK4 EIF4G1 LPCAT1 ATF6 GALNT6 ABL2 TGIF1 FGF1 DLST NR3C2 PRKCA CTBP1 GABPB1 HMG20B MGP TREM1 CACNA2D1 VEGFA SOD1 DNAJC3 MECOM NEK2 MXD4 HRAS FBXO42 STAT2 LPL ZFPM1 MAD2L2 TBK1 TEAD2 RPS6 ERBB4 CRY1 EP400 IL17D KRIT1 TAOK2 CSF1 FOXL2 MAPK12 CDCA7L SART1 HES7 IL11 PPP5C ZFP36 TFAP4 PLAT WNT5B CPEB2 E2F8 TNF RHO NRIP1 S100A9 KRAS PF4 TCHP IGFBP1 IL15 ABCB4 IL36R NRTN CDKN1A NFKBIA GNL2 SMURF2 IFNL4 CELF1 ADAM10 LDB1 CDK5 PRKN NPFF SATB1 HOXD10 SETD2 MAP2K7 KLF3 BAG1 USF2 KDM6A NMU PFKFB3 GNRH1 MAP3K3 UXT CTSG DPY30 REST PRCP RARA IL7R PRDM1 ADRA1B SOX1 PORCN KDM5B LSM1 JAK2 MAP2K1 SMAD2 EZR GCLC NEK4 AGTR1 HOXA13 ASXL1 ATE1 ARHGDIG NUPR1 IGFBP4 WNT3 RPL22 TNFSF11 CRHR2 MAP4 PIK3R2 MAPK7 PAF1 CEBPA ITGB4 CNOT7 F7 CCNC SIAH2 KLF11 PRNP DDX24 PTX3 MECP2 SOX11 SRSF3 VEGFB BAG6 IGF2BP2 OLA1 MAPK8IP2 ETV5 APBB1 HMGA1 NRAS TAF12 CUX2 NCOR2 MEN1 GLI2 KMT5B NRP2 KAT2A SREBF1 PPIA SGK1 FCER1G CHRM1 DTX1 CDK2 UBR5 E2F6 TFAP2C PRKDC MAPK14 BMAL1 NR1H3 RABL6 ENG PPP4R3A ADRB3 STUB1 KLF10 GRN MSC MAP2K2 CSRP3 CHFR IFNL3 TAF6 DHX9 IL17F CTH RND3 IL4 BRD7 KCNK2 RYR2 PRTN3 PPARGC1A SIRT2 ADM2 SMAD1 P2RY1 STK11 WRN HBEGF THRAP3 POR TAF9 RAC1 NPC2 METTL14 TGFB1I1 CYP51A1 RBPJ TGFBR3 TFF2 NR0B2 VGLL3 AKR1B1 CFTR HCAR1 FOXO3 KMT2A CCL11 CTSB SREBF2 LCOR ADORA2B IRS1 TNFRSF11B IHH RLIM OLR1 OTX2 NASP HOXB3 MCM3 OSCAR TBX5 PSG1 LHX1 SCAP PSME3 NFAT5 PLG HDAC4 PARP1 INHBA TLX1 GNRH2 ATF2 IKBIP CRH DCN TET2 MAX CCN2 LGALS8 PECAM1 SIRT1 FGFR2 SMAD3 PROC YBX1 PRDM8 DAPK3 RELN FOXC1 SFTPA1 NEUROG3 IKBKG YAP1 GABPA PRKAA2 BMPR2 ATG7 MYBL2 NFATC2 CDKN1C PPP3CA ERP29 EBF1 NUDT21 VEGFD TWNK EFNA4 HNF4A ACSL5 USP7 WNT3A ID1 CRADD TGFB2 MYCL CBL DNMT3A EGLN1 BCAS2 HIF1AN POU2F2 PTPRC TASP1 SOD2 DSCAML1 RARG UBE2I KLF1 FOXM1 EIF2S1 SLC22A2 WNK4 SP2 DNAJB4 SND1 ITGAV NTSR2 CTCF LPCAT3 NOS3 NSUN6 MVP CXCR1 GSTA4 CINP KIT ITGA3 SRC ELF5 KLF2 ATIC CDH5 MCAM NR5A2 FANCD2 REL ESRRG NET1 MAPK8 NEU3 CBX4 ITGA9 NRG1 CDKN2B OTUD7B THRB SNCA HDAC3 GDNF HNRNPA2B1 PIAS1 EHD3 SP3 UBE2V1 INTS11 MAP3K1 TWIST1 PADI2 KDM3B MASTL HSPG2 IGK PKD1 LEP HDAC1 HOXC6 ARNT PRKCB PLCG1 SMARCE1 RAD51C PTPRR LIPE TAF4B CERK PPP1R15A RPS6KA5 THRA TCF7L1 MYC MARCHF2 DNM1L SOX9 CALCA SKIL KAT2B PDPK1 EIF4E GON4L GAST INSIG1 ABL1 PAEP NFIB TEAD3 KLF6 RAP1GDS1 IL36B IL17RA GATA4 EIF2AK3 MEF2C RPS6KA4 PPARG STAT6 MYOC EREG MAPK9 PPP4R3B ACKR2 MAML1 PNPLA1 TLR2 MUC1 TOPBP1 HLX BACH1 DMRT1 STAT4 HOXA4 BCL3 PLK1 ZNF281 TFDP1 HSPA5 GAS2L3 RPA1 ATP5IF1 TMEM9B HAND2 PDX1 BRD2 PTPRA EPO GRP HDAC5 IL11RA TNFRSF1B HSPB1 COL18A1 NAE1 PAX6 IL17A UHRF2 CSF2RB SHANK3 CCN1 GLRX PURA PNN HELLS EPHB4 CYP2J2 FOLR1 SPI1 MMP8 ACSL4 CAMK2D COL1A1 CHADL LRP6 EZH2 IRF1 GNA15 NFKBIE EPCAM HOXB1 PIAS3 ANKRD1 SMARCD3 PAXIP1 RGS4 CUZD1 TLR7 SKP2 SIRT3 KDM6B RCAN1 NPPC TGFA BMP4 GALNS NLRP12 MMP2 PKM KNG1 SPIN1 S100A8 SELENOS EPHB1 IL1RN MYD88 DLL4 IL15RA BHLHA15 PROS1 VLDLR MST1 KCNJ2 TBXT DRD2 TRIM24 HCRT IFNL1 STAT5B SAV1 E2F3 ATM CCN5 NCF1 CDK9 CUX1 PIK3CA AMBP EFNA3 FOXL1 ELP3 EHF CKS2 BMX PNKD SPDEF CSF2RA NAB2 HDAC2 IRF5 NELFE ITGA6 KDM8 BRCA1 S1PR1 NFIC MESP2 ARRB1 PADI4 GNA14 PTGER1 RARRES2 PTHLH AHR CDKN2A SF1 APP DESI2 LDLR S100P HSPA9 KLF15 WBP2 HDAC6 GNA13 MTBP MRTFB PRKG1 MKI67 CLN3 RRP1B TGFB3 CLCN5 TRIB3 ENTPD5 TIRAP CARM1 ERBB2 EFNB1 PRL GNA11 USF1 MMP14 IGF2BP1 TP53 NEDD9 CKS1B LMX1B U2AF2 MAPK3 LIPG IFNK F2RL1 ISL2 CRY2 HSPD1 FOS KDM1A RPL11 AGPAT2 ITCH ID3 EDN1 IKZF1 ANPEP RPS15 TRIB1 MST1R TCIM CSNK2A1 PKNOX2 CDR2 GCG IRF4 HSPB2 ERBB3 CCN3 CARD9 ADCYAP1 CREM FDFT1 BBC3 IFRD1 HOXA3 FBXO25 RNF2 LUM TFAP2A FOXO1 ACLY IGF1 LMNB1 PELP1 BSG ROR2 NFYB GFER CTNNB1 PSEN1 CNR2 EIF2AK2 PAK4 OTUB1 LATS1 WTAP ATG16L1 QKI RIPK2 RUVBL2 GCLM CEBPD WWOX MCM2 IL1A TRPS1 RET IFT57 MTOR CSF2 SMARCA1 TFPI2 FOXO4 ZNF536 TRAP1 CCNK RNF34 SPINDOC KMT2B BMP2 RXRA NOSTRIN INHA ACTL6A GNL3 IL31 SELP DNMT3B F3 DRD1 GRHL2 FOXF2 IL32 TOR1A PPARD RNF187 PPARA ACKR3 SMAD5 CYBA TP63 NFKBIB TRIM54 SOX4 FAT1 PYHIN1 PRKCE TXNIP UPF1 NELFB DRP2 MTPN PTH CAMK4 E2F5 EGF CASR VCP OGA SF3B2 PTGS1 BIRC2 IKZF3 PITX2 ANGPT1 SP1 SHH PTGER2 PTTG1 TSC22D1 NR5A1 TOB1 JAK1 NFKBIZ FGF7 SMARCA2 ADAMTS12 CYP24A1 IRF3 XDH TRPM7 NOTCH4 MEOX2 IL13 PLEC COL4A3 IRF7 PCYT2 THPO TCF4 PDCD4 EAF2 EGFR DDB2 PLAG1 GLIS2 FCGR2B OMA1 EED NR1D1 GPER1 FRMD6 ELMO1 STAT1 INS PEMT PTF1A JUN DICER1 CYP1B1 MCM7 EBI3 NEDD4 SMO MZF1 MAPT ELAVL1 ING5 ADAMTS5 PPP1CA CD44 APEX1 SERPINF1 KLF4 NEU2 MED15 F2 COL1A2 POU5F1 TGFBR2 VIM PHC2 RTN4 ERN2 UACA BMPR1A KMT2D RANBP9 WWC1 CSF3 RUNX1 FGF19 EPHX2 RYK RHOA A2M PAK2 TSC2 FZD8 CD28 DRAP1 IRF2 PSMD10 RAD9A PLAGL1 HOXD4 PRPF19 PTPRJ HIF3A ADAM17 NTRK2 HSF1 BCAP31 SALL4 DDIT3 PRAME HDAC10 KLK4 SRSF2 PTPN1 ZMPSTE24 ARID4B SLC9A9 SYNJ2BP NCF2 SPZ1 MAP2K4 BMI1 DMD KMT2C NLRP3 SLC22A1 RBX1 MTF2 IGFBP5 ATF4 PTGFR FOXD3 ERN1 PIK3R1 NCOA4 SEPTIN9 FA2H ATF1 DLL1 TXN JAG1 MYCN RETNLB NR1H4 RGCC THBS1 SNCG GSK3B CREBZF ADAM12 MRTFA LHCGR NR1I2 HOXD3 PIM1 LIN28A ARAF C9 IGF2 ARTN SIRT6 FLT3LG LPA GJA1 SNAI1 USP42 HOXA5 SRSF1 RRM1 SMARCB1 IFNGR1 WWTR1 CIDEC RBM5 GLI3 FEV SLC2A4 HIPK2 ANGPT2 SCD PTGS2 NFYC BDKRB1 ACE2 TWIST2 NFIX BHLHE40 RUVBL1 CAMKK2 GNAQ GATA6 LCN2 TKT SMC3 FASLG CAV1 MBD2 HYAL1 HGF TAL1 HIC1 CNTF TRIM28 CREB3L4 SMAD7 FICD EN1 LMNA PPP1R13L TSPO CD36 FOSL2 F10 NRG2 HMGB2 ERVW-1 NONO UBA3 HTT PSMB11 APOA1 PPP1R15B E2F4 CHUK RBL1 ALB ARHGEF2 MBD1 ARSA PAX8 PHF8 FAS HLA-B MED1 EHMT1 RXRB MEF2D PPIF GSDMB CDK1 CCT5 TCF7L2 MAD1L1 UCN IRF9 IFNG CDX2 LMO2 SYF2 MTDH FBLN5 IL22 NKAP BCL2L1 GNE ZNF202 EIF4EBP2 FFAR3 PINK1 LATS2 FOXA2 EPAS1 LNX2 DSCAM RUNX2 SFRP4 ALOX15 RB1 FDX2 NEUROG1 RBCK1 FGFR3 MYB IRS2 ACER3 GATA1 SNW1 ATP2A2 ZNF217 ARHGAP31 IL1B FDXR GH1 PIWIL2 CNR1 NOTCH1 BTRC LIF SRF ZBTB17 AIF1 H2AZ1 RAF1 HSPB3 PTGES3 KDM2B COMMD3-BMI1 NELFCD KDM4C IL5 PIK3CG FGF21 PIN1 ATN1 CHD1 PML NKX6-1 FMR1 CRTAP ELK1 PTPN3 ROCK1 NFKB1 S1PR3 PDLIM2 DSP MFN2 EIF4EBP1 SENP6 TERT FGF4 MTA3 EGR2 F2R LY96 CBFB E2F2 EP300 SEMA7A CBX5 COL17A1 EOMES GADD45G HSP90AB1 APOE MAVS KAT6A ETS1 HRG UBE3A PTK2 TRH IPMK ADRA1A ZBED6 SKI LRP1 E2F1 CLOCK KLKB1 ACVR1 ASXL2 FAIM BMP15 CD80 MIB1 LRAT IFNE TICAM1 APC HIRA KLF9 SOST CAT ZBED2 NUMB NR2F2 SMOC2 TET3 IBTK TRIM37 TNFSF15 AXIN1 NCOA2 ZFYVE16 KLF5 MESP1 TEAD1 TRAF2 EIF3E DACH1 IL18BP IFITM1 PLAUR HBP1 NANOG RCE1 SHC1 CD74 ELK4 SH2D5 LSP1 PTK2B LTBR SLCO1B3 KCNIP3 HSPB6 H1-6 TFRC TNFRSF1A HDGF MMP1 SLC29A1 CYP11B2 SLC51A ERG FOXP3 FOXC2 ATP8A2 CYP1A1 ESR2 EPOR IFNB1 NMB SPP1 SASH1 PRKCI ARID1A TF MYOCD KHDRBS2 IFNL2 HNRNPK MXI1 EMD SYK CX3CL1 IL37 SP100 HSD11B1 SLC39A14 PPRC1 ACVRL1 FOSL1 RC3H1 CCND3 EDN3 BTG2 FBXW7 FADD AKT1 KEAP1 PHC1 FOXA1 SUV39H1 BMPR1B NGFR BCL6 VDR MDM2 NSD2 PDGFRA PRKCD CD300LF MET LIN9 AFAP1L2 HCAR2 TFDP2 TIFA TCF3 MAD2L1 GPR32 LIMA1 IL10RA AURKB BSCL2 BIRC5 CD40LG AGT GYS2 PMP22 IKBKB SOX2 PARPBP ID2 FBN1 NCOA3 SATB2 CCNE1 SOX10 KCNE3 IFNA2 MSTN RUNX3 HOXA10 TAB1 SLC7A5 BEX2 GLS DNAH8 EDNRA PIM2 CDK4 CDK19 PGF NR4A1 EWSR1 PAX5 BNIP3L POMC CYSLTR2 TGM2 PROK2 NKX2-3 KDM3A TRAF3IP2 CIC S1PR2 ABCC9 YY1 NOX4 ARID4A PGR KLF13 FBXO32 AREG PTPN11 POU4F1 ARNT2 TACSTD2 ITGB1 CREBBP IL36A MDM4 RING1 MICU1 CDKN1B CEACAM1 RETN AQP4 PTH1R VTN P2RY2 NTF3 DNM2 ACOX1 AGER CXCR4 IL10 COLQ PAX7 HES1 ASCL1 S100A6 NFATC3 TLR3 ACVR1C TIMP3 FSHR SAMSN1 EGR1 ITGA5 PBRM1 SUMO3 ESR1 TFR2 OBP2B PAX3 DMTF1 NFYA GDF15 CRBN PDE3B USP4 TRADD FGF8 IFNLR1 GSC LPIN1 CCND1 MAP2K6 HCK CDH1 HNF1A COPS5 BUD23 CHEK2 BAP1 PNPT1 ELOA ZNF148 PRKAA1 CHEK1 CDC42 BLM LY6E ETV7 JUNB ARRB2 SQSTM1 SS18 DLX1 GDF2 SPHK1 OGT OSMR NDRG1 HIF1A CIP2A GH2 H1-2 LMO4 FKBP4 SNAI2 KL SMPD1 HSD17B13 BTC IL2 IRAK4 UPF2 ROCK2 IL6 MAP3K5 PHF1 ECSIT TIMP4 MACROH2A1 SPARC CEBPB TRRAP VCAN CCL5 ROR1 RNASEH2A KRT8 RHOC CXCL12 E2F7 MYRF NR2E1 UCN2 SCX DIO3 LLGL2 MIF GPR4 ADAMTS18 LPAR1 EGR3 PRKAG3 WNT5A GADD45A SFRP1 CD40 SELL LGALS3 FLT3 SH3KBP1 HOXB4 BMP6 NKX3-1 NPM1 POU2AF1 PDGFB STK40 PCDH11Y TBX2 BGN ORC1 FSHB NR1I3 MITF FGFR4 PRKCZ FN1 IL33 IGF1R MMP9 MYOD1 NCF4 BRAF RASSF1 TNC HHEX PRDM16 IFNAR1 PHF21A BCL2 FOXD1 SUPT16H GSR CD38 HMOX1 ONECUT1 BRCA2 HNF1B NUBP1 MBNL1 ATF3 COP1 ANLN FGF2 MTA1 RNF138 TEX11 HSPB8 NOTCH3 VAX2 CITED2 TERF2IP NAMPT DUSP1 ADRA1D KHDRBS1 HOXB9 PHB1 NDUFA13 MFSD2A RALA LOXL2 SYCP3 BTG1 ORC6 TNFRSF12A CHD4 EFNA5 UCP1 ACTN4 KITLG CREB1 BDNF AGA METRNL LEPR SAFB WNT1 BTNL2 IGFBP2 GLI1 OSM FABP1 BOK PHF12 CCL2 NR3C1 NELFA IL6R CYP19A1 BMPER BPI TSC22D3 TGFB1 DKK1 RBL2 SMARCA4 AHCY PTCH1 TP73 SUZ12 PTP4A1 MCM4 ELOVL2 EIF4G2 NFE2L2 LEF1 NPC1 AVP PTGER4 HOXA9 IL3 FZR1 DNAJB6 CAMK2N2 PCYT1A NRP1 LRP5 SERPINB7 PKNOX1 MKNK1 TXNRD1 TREX1 TEAD4 SFN STING1 SMARCA5 FGFR1 XIAP DCAF1 MAPK1 RELA ONECUT2 CIRBP BRD4 GDF9 DGCR8 RARB EGLN3 CXCL8 SOCS1 PELI2 PTEN NGF ST6GAL1 INSR ATXN1

Column: ADVS-12-e01011-s001.xlsx-CAKI1-Upstream_Regulator
Genes (962): SCARB1 PPARGC1B BRD4 MUCL1 NPC2 GNAQ VWF MTOR LATS2 MKNK1 YAP1 BRD7 NELFA MAPK8IP1 ACER3 WDFY2 HOXD9 UPF1 PTX3 INSIG1 ZNF76 IL7R AREG SAV1 TAL1 RPL23A SP110 FKBP4 PGAM1 EHMT1 SOX2 E2F4 MCM7 PHLPP2 LIPG PML LPIN1 SELPLG PRDM5 E2F6 EDN3 PRKAA2 ETV6 NFKBIA DGAT2 HOXA10 CST5 RECK TCOF1 ZFAT LTB4R CCN1 UXT HDAC3 NUMBL DDR1 CDC37 ITGA1 NFE2L2 NFKBIE NSD2 EIF4G1 CASR MBOAT7 TCF4 INS ESYT3 RLN2 NELFE FYN NPLOC4 SLC13A1 JUN FOXF2 EFNA2 MID1 SUCNR1 CACTIN KCNN4 E2F8 FN1 HHEX CCN2 ERN1 DYRK1A ODC1 SPINK7 EIF5A2 QKI NOTCH3 NPS RAD21 CREM CKS1B RB1 CAMKK1 HDAC4 ELL RNF41 TIA1 CUL1 MRTFB MTDH LMNB1 CPXM1 ASNS UCP2 PDGFC IRS1 PTGER2 TREM2 PKM IGFBP4 CTSG ADAM12 AR EGLN1 PRKAA1 MYOD1 BGN ERBB2 FLI1 SHH ING5 SLC9A6 FASLG NFYA GATA2 TRIM54 PRKCD NCOA6 MFSD2A ROCK1 TXNIP CDK11B CCN5 LRIG1 ADCY1 ICAM1 DNAJB4 DDIT3 MGAT5 CLU PLEKHM1 SOX9 ARID1A RARRES2 VEGFA FOXF1 SP3 SLC22A5 DLL4 SERPING1 EZH2 SOX5 DHCR24 KIT NMNAT1 RGS4 PROC BATF2 LAMB1 GFAP TLR2 HNRNPAB CRTAP SNCA BAP1 LGALS3BP GRP KLF4 ELK1 SART3 AKAP12 COMMD3-BMI1 RAMAC FOLR1 TFE3 DNAJA3 MAP3K10 RHEB PAX6 MAPK14 CSDE1 CXCL5 SLC30A3 UCHL1 FOS ACSS2 MAPK10 HIVEP3 GRHL2 ANLN FBN1 CYP51A1 IDE FGF2 HR JARID2 ACACB PTP4A1 NEDD9 XRN2 CKS2 FBXO42 PTGES IL15RA CR1L OSCAR NAMPT HCFC1 HSD11B1 MKI67 SRF MYC ATF4 NTRK2 NREP MAPT MED13 ORC1 IFNG PTPRA RANBP9 GATAD2B HOXD12 BMAL1 MYB BHLHE40 ATP7B CD40 PURA RBL2 GLI1 PRKCB PRKG2 NRL AATF ATP2B2 MEF2C MAPK7 TBL1X RNF138 CSE1L PELP1 TBX5 INHA SIRT6 PRSS2 ID4 CAVIN1 TSC2 UGDH PTPA EEF1A1 IGFBP2 E2F3 GHRHR TNKS OPRK1 BLOC1S6 ULK1 TREM1 PIK3CA SIN3B BMP7 AMOTL2 EPAS1 YBX1 C3AR1 IGFBP7 CLDN7 EFNA4 PIM1 HIF1A RBPJ SMAD7 HOXA9 NFKB2 LDLR TGFB3 IL31 TP53 WNK1 KDM2B HNF1B NR1H3 BCL6B MET MAP4K4 PRPF8 HSF1 HOXD4 SPARC BOK UCHL3 LIPE ADGRG1 IL2 FUT7 KDM3A FBXW8 PLA2G1B NOTCH1 GNA15 NCOA3 IL2RB LASP1 ADCYAP1 HNRNPD IL11 PCBP2 STRAP LGALS8 GJA1 PRKD2 MEF2D ACTL6A RCAN1 GNA12 HSPA9 CXCL12 CCNE1 PRKCA HSD17B13 RBL1 EOMES NKX2-3 WT1 NRG1 MZF1 ZSCAN1 VDR HDAC1 KDM1A MMP2 BOP1 A2M HRAS EPM2A SATB1 PLCD4 GPR37L1 LGALS3 CDKN2A PGR MASTL CEBPD SOX17 BCO2 CD44 PIK3R1 TGFA STIM1 CALCA DGKH SMARCA4 NLRP3 ME1 TSC22D3 C1QTNF6 ACP1 PITHD1 CEBPA PPARG RGS10 SKP2 S100A6 SPTAN1 CTNNB1 ITGAV CDK2 EBF1 ANGPT2 ID3 MAPK3 IL6R FGF4 TEAD4 LIMS1 NDN UFD1 COL17A1 MAPK1 EHD3 ACVRL1 NUP107 CX3CL1 MDFI WDR82 ALKBH5 IKZF1 IGFALS NOD1 AMOTL1 ASXL1 SPHK1 TNFRSF1A ZBTB17 CKAP2L FABP5 YBX3 LRAT RALBP1 PPP1R14B TRIL TOB1 EPHA2 HOXB4 CSF3 MGAT3 SPP1 ITGB2 MMP12 ACOX1 PLP1 HDAC6 TASP1 NCOA1 ZFYVE16 MXD1 SFRP1 SGK1 HIC1 ADRA1D AQP11 RYR1 MBTPS1 EGR1 CTNNBIP1 IGSF11 SMO CD28 IGF2 CDK4 KCNJ2 CPT1B ATE1 MSGN1 KCNA3 LCTL SNAI1 CD40LG HDAC10 GYS2 CAV3 TGFBR2 PRKCQ PTP4A3 F7 SORT1 ESR1 IL36G CTH MAP2K5 BAZ1A NGFR LLGL2 TTC7A GGA2 ELOVL2 ZBTB33 TCHP INSIG2 CEBPB FKBP10 SIM2 KRAS TGFB2 MSI1 RBM15 HTT MITF PIAS1 EFNA3 RPS6KA5 FOXO4 SOX11 CREB1 TOX DMD NR3C1 NME1 DAB2 PRKCE NRG2 EPO PPP2R2C E2F7 RASSF1 LRRK2 FAS F2 HNRNPK GDF9 TFEB GSTO1 VHL KLF5 BCO1 CASZ1 ADIPOQ PLA2G4A UHRF2 LNX2 KNG1 TET2 IL33 LIN28B LPL LYL1 THRAP3 CLPP HSPH1 BSCL2 RXRA PRMT5 ARFGEF2 URI1 ERG SH3RF1 GPER1 GCK ZBTB16 FTH1 P2RY2 DSCAM GNL2 PTPRB EIF4E2 RPS6KA4 FBXL12 PFKFB3 SMYD1 RB1CC1 MAPK8 PIGQ GFI1 EGF ACSL1 BTC WBP2 NCOA2 FANCD2 MRTFA EHMT2 AKT1 SLC2A1 LDB1 ADRB1 HNF4A SMARCB1 SLC18A2 VCAN BIRC3 FXYD5 ERCC3 TAB1 PDGFB TEAD2 MUC4 ANXA2 THPO KDM5B MED1 CCR2 TGFB1 CD24 CYP27B1 PKD1 PTH NSUN6 EGR2 SERPINF1 HOXA4 PRKCZ EP300 ITGB1 VPS33B HMGA1 APC ICMT RND3 IL27RA HSPB1 SPI1 HSPB8 AHR SMARCA2 CD47 ZNF217 TSC1 PRDM1 TET3 PTEN CDKN1A OGA STK38L TNFSF13B KHDRBS2 RBMS3 MDM2 ERCC4 RAP1GAP DPP4 NR4A2 KLF15 IGF1 CHUK PSMD10 PRKAR1A STUB1 GAST EGFR DCN MAP3K3 XDH IL4 ACAT1 PTAFR GBX2 WWOX ADAMTS18 KLF3 GON4L BCOR DRD2 FAM3B CHI3L1 LRPAP1 KLHL3 EPHX2 ZMIZ1 VCP MECOM IL13 PRKAG3 MNAT1 BRCA1 HMOX1 FGF19 MCM4 MAX NFYB PNN CXCL16 CUX1 FBXW7 ALOX15 BMP10 RPS15 EIF2AK3 SATB2 NR4A1 RTN4 ITGB5 SENP1 RIPK2 PTK2 SELP LRRC26 NKX2-1 ZC3H12A COL4A3 AVPR1A XIAP CSF1 CCND2 DGCR8 WNT3A PCM1 KDM3B TFF3 FAF1 AGT TCF20 SUV39H1 GATA1 ATG7 ITCH CINP MYOF DCAF1 CLCN5 RPS6 ATF3 LAMB2 PRL CALCR NUPR1 RET CDH1 BCL2 N4BP1 F10 PCDH11Y GLI2 OBP2B TBX3 HGF PSMB2 TCF3 IRF4 BRD2 PLAUR RABL6 OSM AMBRA1 MVP PTH1R TOR2A LMO2 MAP3K1 ARNT CHEK1 ISL1 OMG NGLY1 KIF3A NUMB LAMTOR5 COPS8 SPDEF ERVW-1 CHRM1 RELB FANCC PACS1 RRP1B RILP ASXL2 LEP MMP1 BIRC2 SOCS7 GSK3A XBP1 DSCAML1 TP73 CNTN1 STAT4 SRSF3 KITLG ZBTB49 ERBB3 OGT ZFP36L1 AMOT KLF2 HNRNPF USF1 ARRB1 TLX1 ESRRG GNLY CREBBP KLF11 C1QA ACE2 ZMPSTE24 IRF2BP1 IL5 BDNF ACSL3 ENPP7 KLB WWTR1 EDN1 COL1A2 RAF1 FBLIM1 RTKN SMAD4 MED16 SIRT2 PAWR CX3CR1 CYP19A1 CUL4B NPC1L1 IL6 LAMC2 ADRA1A HOXD8 PPARGC1A TRPC1 TWIST1 MYCL FOXM1 GHSR MCM3 TGM2 PAX3 CAT EDNRA SREBF2 F2R DYRK1B SP1 DLC1 JAG1 BMP1 PARP1 DLL1 MYOCD SOD2 LGR5 CIP2A SPRY2 GPR55 MCM2 FGF1 FGF7 ITGA5 RPL15 TFAP4 MARCKSL1 APEX1 ISLR MTUS1 MUC1 RETN GDF15 HOXD13 CCNC CTBP1 SHOX RPS6KB1 TGIF1 TOP2A SMPD3 H1-6 NELFB RAX TRPM2 PRRX1 LAMA4 CDK6 CSF2 PLN TRADD USP36 CDK19 SETD2 SRC DBI AURKB ATP5IF1 TMBIM6 E2F2 COLQ MYCN GLIPR2 TNFSF11 IKBKB TPM3 TP63 SERPINA3 ANXA1 IL1B HNRNPA1 ZBTB14 WASHC1 CYP27A1 PTPRR GADD45G OSBPL8 L3MBTL1 HOXD3 RASSF5 FZR1 PF4 CXCL13 MAP4 HAVCR1 ESR2 CLK3 NMB NUCLEOLIN EIF3A ADRB3 SLC30A7 IGF2BP1 IRF8 CLTC CCNA2 RUVBL1 CIDEC ID2 PLAU E2F5 VIPAS39 RAMP3 E2F1 APP NRIP1 TCF7L2 NR4A3 NFYC TNF HNRNPA2B1 TARBP2 PCYT2 RPTOR PA2G4 YY1 HSF2 IKBIP LY6E CHCHD5 AGER PRDM4 CLOCK IDO1 ARHGAP31 EFEMP1 IPMK FLT1 TFAP2A NKX3-1 GREM1 INSR PPP2CA WIF1 RUNX1 DBX1 MMP9 CSF2RA PPP5C ATIC SYVN1 ATP1A1 APOE KAT2A PDCD4 G0S2 PLAC8 KDM8 RUNX3 RORA DYNLL1 STX3 GCLC BNIP3L ILF3 TEAD1 RHBDF2 ETS1 CCND1 FOXO3 TBX2 PBX2 CSNK1E FA2H SFTPA1 MSTN CASP1 TFDP1 UCP1 EIF3H EGR3 PNPLA2

Column: ADVS-12-e01011-s002.xlsx-Sheet1-Supplemental_Table_4A_RT-qPCR_primer_of_human_cell_line
Genes (7): MMP13 GADD45A GAPDH IL6 CDKN2A NANOG CDKN1A
